Paper: PMC9145467
Source: Rummagene, which extracts columns of genes from supplementary tables. Genes are given as human symbols even where the study used another organism, and not in the table's order.

Column: pharmaceutics-14-01009.nxml--Study
Caption: with each one. The summary of the costs of each study is listed in **Table 2**  Summary of the economic outcomes of each study per yearST1ST2ST3ST4ST5ST6ST7ST8ST9ST10ST11ST12ST13
Genes (8): CD82, CRYBG1, DENND2B, KLF6, MMP11, SDCBP, ST13, ST7
